Paper: PMC7652635
Source: Rummagene, which extracts columns of genes from supplementary tables. Genes are given as human symbols even where the study used another organism, and not in the table's order.

Column: CMMM2020-2139270.nxml--Gene
Caption: 3378 DEGs which were 1663 and 1715, respectively. We identified 7087 highly methylated and 151**2**  The top 10 downregulated genes in PE compared to normal samplesLOC647169FCN1LYZCCL2CX3CR1CCL18GSTA1PI3LTB
Genes (8): LTB LYZ GSTA1 PI3 CCL2 FCN1 CX3CR1 CCL18
